Source: Rummagene, which extracts columns of genes from supplementary tables. Genes are given as human symbols even where the study used another organism, and not in the table's order.

Genes (1719): A4GALT, AACS, ABCE1, ABCG8, ABHD1, ACACB, ACOT12, ACOX2, ACP6, ACSF2, ACSM1, ACTL8, ACTN1, ACTRT1, ACTRT3, ADAM18, ADAM22, ADAMTS10, ADAMTS19, ADAMTS20, ADAMTS3, ADAMTS7, ADCK2, ADCY1, ADCY5, ADCY8, ADCYAP1, ADD3, ADIPOQ, ADK, ADRM1, ADTRP, AFF3, AGAP1, AGBL4, AGMO, AGO2, AGO3, AGTR2, AHCYL1, AHCYL2, AHNAK, AIMP1, AK4, AKAP6, AKR1C4, ALDH1A3, ALDH4A1, ALDOC, ALG10B, ALKBH7, ALOX5, AMOT, AMY2B, ANAPC11, ANAPC13, ANAPC15, ANGPTL4, ANKFN1, ANKHD1, ANKRD1, ANKRD12, ANKRD13C, ANKRD22, ANKRD30A, ANKRD30BL, ANKRD50, ANKRD7, ANKRD9, ANKS1B, ANKUB1, ANO5, ANO6, ANP32D, ANTXR1, ANTXR2, ANXA10, ANXA13, AOAH, AP2S1, AP5B1, APBA1, APC, APCDD1, APOBR, APOL3, APOOL, APRT, AQP2, AR, ARF6, ARHGAP15, ARHGAP32, ARHGDIA, ARHGEF12, ARHGEF4, ARID4B, ARL2, ARL4D, ARMC8, ARPP19, ARPP21, ARR3, ARSJ, ART3, ART4, ASB3, ASB6, ASCC1, ASCC3, ASPM, ASZ1, ATAD3A, ATAD3B, ATL1, ATOH1, ATP10B, ATP11C, ATP12A, ATP1A4, ATP2B1, ATP2B2, ATP6V1F, ATP6V1G2, ATP8B4, ATXN7L3, ATXN7L3B, AVPR2, BATF2, BCHE, BCL10, BCL11B, BCL2L1, BCL7A, BDKRB2, BEGAIN, BLM, BLOC1S4, BLTP1, BMP1, BNC1, BOD1, BORA, BPGM, BPI, BPIFB4, BRAF, BRCA2, BRINP2, BRINP3, BRWD3, BTBD3, BTBD6, BTG4, BTN3A3, BTRC, C11orf86, C12orf43, C14orf93, C15orf61, C16orf54, C17orf67, C18orf63, C19orf73, C19orf81, C1QTNF9B, C1orf159, C1orf21, C5orf24, C5orf47, C5orf63, C8B, C9, CA1, CA12, CA13, CA3, CACHD1, CACNA1A, CACNA1E, CACNA1F, CACNA2D3, CACNB2, CACNG3, CACTIN, CADM2, CADPS2, CALB2, CALCRL, CALM1, CAMK2D, CAMK2N2, CAMK4, CAPN1, CAPZA3, CARD18, CARTPT, CASK, CASP7, CATSPER4, CCDC102A, CCDC102B, CCDC121, CCDC166, CCDC177, CCDC179, CCDC30, CCDC59, CCDC60, CCDC80, CCDC81, CCDC88C, CCDC89, CCND2, CCNE1, CCNI2, CCR10, CCR9, CD101, CD36, CD48, CD8B, CDA, CDC14B, CDC42BPA, CDC42BPG, CDC42EP2, CDCA7, CDCP1, CDCP2, CDH10, CDH11, CDH12, CDH17, CDH18, CDH19, CDH6, CDH7, CDH8, CDH9, CDIPT, CDK13, CDK5, CDK6, CDKN2AIP, CDKN2D, CDS1, CECR2, CELA1, CELF2, CEND1, CEP120, CEP290, CEP85L, CFHR1, CGGBP1, CHCHD1, CHCHD4, CHD1, CHD2, CHKA, CHL1, CHM, CHMP2B, CHORDC1, CHRAC1, CHRM3, CHRNA5, CHST4, CHSY3, CIITA, CIMIP1, CITED4, CKB, CLCF1, CLCNKA, CLDN7, CLEC12B, CLEC14A, CLEC17A, CLEC2A, CLEC4E, CLEC4F, CLIC1, CLIP1, CLU, CMTM3, CNIH2, CNIH3, CNN1, CNN2, CNNM2, CNR1, CNTF, CNTN3, CNTN4, CNTN5, CNTN6, CNTNAP2, CNTNAP3B, CNTNAP5, COBL, COCH, COL11A1, COL15A1, COL25A1, COL5A3, COLEC12, COPRS, COPZ2, COX4I2, COX7B, COXFA4, CPEB4, CPQ, CPXCR1, CPXM1, CRACDL, CRADD, CRB2, CRBN, CREB3, CREBRF, CRISP2, CRISPLD1, CRP, CSGALNACT1, CSMD3, CSNK1G3, CSNK2A3, CST6, CSTL1, CT47A3, CT47A5, CTIF, CTNNA3, CTRB2, CTSC, CTSE, CTU2, CXCL11, CXCR3, CYLC1, CYLC2, CYP11B1, CYP1A2, CYP26A1, CYRIB, CYS1, CYTIP, CYTL1, DACH2, DBP, DBX2, DCAF12L1, DCAF12L2, DCAF4L1, DCAF4L2, DCLK2, DCST1, DCTPP1, DCUN1D4, DDN, DEFB114, DEFB128, DEFB134, DEFB136, DENND1A, DENND2B, DENND4A, DENND5A, DENND5B, DES, DGKG, DGKH, DGKI, DIAPH2, DIAPH3, DIO2, DIO3, DIP2B, DIS3L2, DKK4, DLG1, DLGAP1, DLGAP2, DLK1, DLL3, DLL4, DMC1, DMRTB1, DMRTC2, DNAAF2, DNAAF3, DNAAF9, DNAH3, DNAH6, DNAH7, DNAL4, DNER, DNM1, DNMT3L, DNPH1, DNTT, DOCK4, DOCK6, DOHH, DORIP1, DPH5, DPP6, DPPA2, DPT, DQX1, DRC10, DRD1, DRD2, DRD5, DSC3, DSCAML1, DTHD1, DTX4, DUOX1, DUOXA2, DUS3L, DUS4L, DUSP23, DVL1, DYRK3, DZIP1, E2F2, EBLN1, EBP, ECHDC1, EEF1A1, EEIG1, EFEMP2, EGFL6, EGR2, EHBP1, EHBP1L1, EHD2, EHHADH, EIF3E, EIF4EBP1, ELAVL4, ELL3, ELMO1, ELP5, EMB, EMC6, EMILIN1, EML5, EML6, EMP3, ENAM, ENC1, ENDOG, ENOX1, ENTPD3, EPB41, EPB41L1, EPB41L2, EPB41L3, EPB41L5, EPHA5, EPHA6, EPHA7, EPM2A, EPN2, EPN3, EPYC, ERBB2, ERC1, ERLN, ESF1, ESRP1, ESRRG, ESYT3, EVC2, EXOSC5, EYA1, EYS, F10, F8, FABP1, FABP7, FAF1, FAH, FAM120A, FAM133A, FAM168A, FAM171B, FAM174A, FAM180B, FAM181A, FAM184A, FAM217A, FAM47A, FAM47B, FAM50B, FAM89B, FAM90A1, FANCF, FANCL, FARP1, FARS2, FASLG, FAT4, FAU, FBL, FBN3, FBP1, FBXL15, FBXO30, FBXO32, FBXW12, FCRLA, FETUB, FEZF1, FEZF2, FFAR2, FGF13, FGF16, FGF5, FHIT, FIBCD1, FIG4, FIGN, FJX1, FKBP3, FLRT2, FLRT3, FMN1, FMN2, FMO5, FMR1, FNDC8, FOCAD, FOLH1, FOLR1, FOLR3, FOSB, FOSL2, FOXC2, FOXG1, FOXJ3, FOXL1, FOXO1, FOXP2, FPGT, FRAS1, FRMD4A, FSCB, FSCN2, FSIP2, FSTL4, FTO, FUT6, FUT7, FUT9, FYN, FZD2, GABRA2, GABRA3, GABRG1, GABRG3, GABRR1, GAL3ST3, GALNS, GALNT13, GALNT6, GALNTL6, GARNL3, GAS7, GATA1, GATA4, GBE1, GBF1, GBGT1, GDPD2, GET4, GFAP, GFRA2, GFRAL, GGPS1, GHR, GHRHR, GIMAP2, GIN1, GIPC3, GJA1, GJA9, GJD3, GK2, GLG1, GLI4, GLIS1, GLIS3, GLOD5, GLP2R, GLYATL3, GMDS, GMNN, GMPPB, GNAL, GNGT2, GNPDA2, GOLIM4, GP6, GPATCH8, GPC5, GPC6, GPM6A, GPR148, GPR15, GPR155, GPR160, GPR161, GPR174, GPR21, GPR31, GPR63, GPR65, GPR75, GPR84, GPRC5B, GPRC5C, GPRC6A, GREM1, GRIA1, GRIA2, GRID1, GRID2, GRIK1, GRM3, GRM7, GRM8, GRTP1, GSG1L, GTF2F1, GTF2H2, GTPBP6, GUF1, GYPE, GZMA, H1-4, H1-7, H2AX, H2BC5, HAS2, HCST, HDAC2, HDAC4, HECTD4, HERC1, HEXIM1, HEYL, HHLA2, HIBADH, HIP1R, HIPK2, HIRIP3, HMCN2, HMGA1, HMGA2, HMGCLL1, HMGN5, HMX3, HNF4G, HNMT, HOXA2, HOXC11, HOXC12, HOXC8, HOXD10, HPCA, HPDL, HPGDS, HPS6, HPSE2, HRG, HRH2, HS3ST4, HS6ST3, HSD11B1L, HSPB1, HSPB3, HSPH1, HTR1B, HTR2A, HTR2C, HTR3D, HTR4, HTRA2, HTRA4, IBSP, IDO1, IFITM10, IFNA4, IFNA6, IFNG, IGFBP1, IGFBP7, IGFL1, IGFN1, IGHMBP2, IGIP, IGSF1, IGSF9, IKZF3, IL17RD, IL18, IL18RAP, IL1RAPL1, IL2, IL24, IL36G, IL38, IL7, ILKAP, IMP3, IMPG2, INCA1, INPP5A, INS, INSM1, INSM2, IQCC, IQCK, IRX1, ISL2, ISYNA1, ITK, ITM2A, ITPR2, ITSN1, IZUMO1, IZUMO4, JAK1, JAZF1, KANK2, KANSL1, KCNAB3, KCNB2, KCNH5, KCNH7, KCNIP4, KCNJ14, KCNJ15, KCNJ3, KCNK18, KCNK3, KCNQ3, KCNQ5, KCTD3, KDM4D, KHDRBS2, KIAA0040, KIAA1143, KIAA1958, KIDINS220, KIF13A, KIF1B, KIF2B, KIF3A, KIFC1, KIRREL3, KISS1R, KLB, KLF12, KLHL1, KLHL26, KLHL4, KLK1, KLK14, KLK3, KLRC2, KLRC3, KMT2A, KMT2C, KRT10, KRT12, KRT20, KRT8, KRT9, KYNU, LAGE3, LAMA3, LAMB2, LAPTM5, LARP4, LAS1L, LCE3A, LCE3B, LCK, LDB2, LDLRAD3, LEAP2, LFNG, LGALS1, LGR6, LHFPL1, LHX5, LILRA4, LIM2, LIN7A, LINGO2, LIPJ, LLGL2, LOXL1, LPAR4, LPCAT2, LPIN2, LPL, LRFN5, LRP1, LRP1B, LRP4, LRRC14, LRRC15, LRRC40, LRRC4C, LRRC52, LRRC7, LRRCC1, LRRIQ4, LRRK1, LRRN3, LRRTM4, LURAP1L, LUZP2, LUZP4, LY6H, LY6K, LYPD2, LYPD6, LYPLA1, LYRM9, LYSET, MAD2L2, MAFA, MAGEB10, MAGEB16, MAGEB18, MAGEB5, MAGEB6, MAGEC1, MAGT1, MAMDC4, MAML2, MAMLD1, MAN1A1, MAN1C1, MANBAL, MANEA, MAOB, MAP2K4, MAP2K5, MAP3K6, MAP4K1, MAP4K5, MAPK1, MAPT, MBD6, MBNL3, MBOAT4, MCM7, MDFIC, MDGA2, MDK, MEA1, MECOM, MED12L, MED13L, MED18, MEGF9, MEI4, MEIG1, MEMO1, METTL18, METTL23, METTL25, MFSD2A, MFSD2B, MGAT4A, MGAT4C, MIA3, MIB2, MIEF1, MIS18BP1, MLKL, MMAA, MMP16, MMP8, MMRN1, MNAT1, MNMIP1, MNT, MOAP1, MPC2, MPLKIP, MPRIP, MPV17L2, MROH2A, MROH8, MRPL10, MRPL2, MRPL24, MRPL34, MRPL54, MRPS12, MRPS2, MRPS26, MRPS30, MRPS7, MS4A10, MS4A15, MS4A8, MSI2, MSLN, MST1, MT1A, MTCL2, MTFR2, MTMR10, MTTP, MTUS2, MUC22, MVD, MXRA7, MXRA8, MYEOV, MYG1, MYH1, MYH10, MYL2, MYL4, MYO15A, MYO18B, MYO5A, MYO7A, N4BP2L1, NAA40, NAALADL2, NAIP, NALF2, NAP1L3, NAT9, NAV1, NAV2, NAV3, NCAM2, NDP, NDST3, NDUFA8, NDUFAF5, NDUFS8, NECAB3, NEDD4L, NEGR1, NELL2, NEO1, NETO1, NEU4, NFAT5, NFIB, NFKBIE, NHERF4, NHLRC3, NHSL2, NIN, NKAIN4, NKD2, NLE1, NLGN4X, NLRP6, NLRP7, NLRX1, NME1, NNAT, NOC4L, NOLC1, NOS1, NOVA1, NOXRED1, NPAS3, NPEPPS, NPFFR2, NPPB, NPTN, NPY4R, NQO1, NR2F2, NR3C1, NR6A1, NRCAM, NRF1, NRG2, NRG3, NRGN, NRXN1, NRXN2, NRXN3, NSUN3, NTF4, NTRK2, NTRK3, NUBPL, NUDT10, NUDT12, NUTM2B, NUTM2F, NWD1, OBP2A, OCSTAMP, OPHN1, OPLAH, OPRM1, OPTC, OR10H1, OR11H12, OR13G1, OR13H1, OR1A2, OR1M1, OR1S2, OR2C3, OR2M7, OR2T1, OR2T10, OR4C11, OR4C13, OR4C3, OR4C6, OR4D11, OR4D5, OR4D6, OR4N5, OR4S1, OR51D1, OR51I2, OR52E8, OR52I1, OR52L1, OR5A2, OR5AK2, OR5B3, OR5D14, OR5D18, OR5H14, OR5I1, OR5J2, OR5L2, OR5P2, OR5W2, OR6S1, OR6X1, OR7G1, OR8G1, OR8H2, OR8H3, OR8I2, OR8K5, OR8U1, OR9A4, OSR2, OTOF, OTOP1, OTUD7A, PAH, PAMR1, PAPPA2, PARD6A, PARG, PARP10, PARP8, PAX1, PCDH10, PCDH11X, PCDH15, PCDH17, PCDH9, PCDHA1, PCDHB15, PCDHGA1, PCDHGA5, PCDHGB7, PCDHGC3, PCMTD1, PCP4, PCSK4, PCSK9, PDC, PDE10A, PDE5A, PDE8B, PDE9A, PDHB, PDIA2, PDS5B, PDX1, PDXP, PDZRN4, PEAK1, PENK, PES1, PEX11A, PEX2, PEX39, PF4V1, PGA4, PGA5, PGAM2, PGF, PGGT1B, PGPEP1L, PHACTR1, PHB1, PHF20L1, PHF3, PHLDB1, PHLPP1, PHYHD1, PHYHIPL, PI15, PIGY, PIK3C2A, PIK3C3, PIP4K2A, PITPNC1, PKD2, PKD2L1, PKIA, PKIB, PKM, PKMYT1, PLA2G2D, PLA2G2F, PLA2G4A, PLAT, PLAU, PLCD3, PLCG2, PLCL1, PLCXD1, PLD1, PLEK2, PLEKHD1, PLEKHG2, PLEKHO2, PLEKHS1, PLIN3, PLIN4, PLOD2, PLS3, PLSCR5, PLVAP, PNLIP, PNOC, PNPLA4, PNPO, POF1B, POLB, POLR2B, POLR2E, POLR2J3, POLR2L, POLR2M, POP7, POTEG, POTEH, POTEJ, POU2AF3, POU2F1, POU3F2, POU3F4, POU6F2, PPIL4, PPIP5K2, PPP1R14B, PPP1R18, PPP2R2C, PPP2R5C, PPP2R5E, PPP6R3, PRAP1, PRCD, PRDM13, PRDM9, PRDX5, PREX1, PRH1, PRKAR2B, PRKCA, PRKCB, PRKCE, PRKCH, PRKD1, PRLH, PRMT8, PROB1, PROCR, PROP1, PRPF39, PRR23E, PRSS21, PSD2, PSD3, PSD4, PSMB10, PSMB6, PSMB9, PSMD3, PSME3, PSMG3, PTBP2, PTCHD4, PTGDS, PTGES2, PTH1R, PTK2, PTK7, PTN, PTPN4, PTPN5, PTPN9, PTPRD, PTPRG, PTPRN2, PTPRO, PTPRS, PTPRZ1, PTTG1, PUF60, PYGL, PYGM, QPCT, QPRT, RAB13, RAB28, RAB34, RAB36, RAB3A, RAB42, RABGAP1L, RAD21, RAD51B, RAG2, RALA, RALGAPA1, RALGPS1, RANBP1, RANGRF, RAPGEF6, RAPSN, RASL12, RB1CC1, RBBP8NL, RBFOX1, RBFOX2, RBMS1, RBPJ, RCCD1, RCN2, RELN, REP15, RESP18, REV3L, RFESD, RFPL4A, RFX2, RGL1, RGL3, RGMB, RGS13, RGS9, RHBDD3, RIT2, RMDN1, RNASE4, RNASET2, RNF113A, RNF122, RNF146, RNF157, RNF180, RNF186, RNF38, RNF44, RNPC3, ROBO1, ROCK2, RPL11, RPL13, RPL14, RPL19, RPL21, RPL26, RPL26L1, RPL3, RPL32, RPL37A, RPL6, RPLP1, RPS12, RPS18, RPS24, RPS27, RPS27A, RPS6KA6, RPTOR, RRAGB, RRP9, RSPO2, RSPO3, RTN3, RUFY4, RUMY2, RUNDC3A, RUNX1, RUNX1T1, RXFP2, RXFP3, RYR2, S100A4, S100PBP, S1PR1, SAA1, SAC3D1, SAMD11, SAMD4A, SAMD5, SAPCD2, SATL1, SCAF8, SCAND1, SCAPER, SCARB1, SCARF2, SCGB1A1, SCGB1D4, SCMH1, SCNN1B, SCP2D1, SDC3, SDF2, SEC14L1, SELENBP1, SEMA3E, SEMA4A, SERPINA1, SERPINA12, SERPINA5, SERPINB2, SETD2, SFRP2, SGMS2, SGSM2, SH2B2, SH3BGRL, SH3RF2, SH3TC1, SHC3, SHE, SHH, SHISA9, SHOX2, SHPRH, SIGLEC12, SIGLEC15, SIK2, SIM1, SIPA1L1, SIRPG, SKAP1, SKOR2, SLAMF9, SLC10A1, SLC12A7, SLC16A7, SLC17A6, SLC17A8, SLC18A2, SLC1A2, SLC1A5, SLC1A7, SLC22A2, SLC22A4, SLC24A2, SLC24A4, SLC25A4, SLC26A3, SLC2A3, SLC30A1, SLC30A8, SLC35A2, SLC35D4, SLC35E2B, SLC35F3, SLC36A3, SLC39A1, SLC39A10, SLC39A3, SLC45A2, SLC4A8, SLC52A3, SLC7A7, SLC7A9, SLCO3A1, SLFN12L, SLITRK2, SLITRK4, SLITRK5, SLITRK6, SMARCAD1, SMIM1, SMIM10, SMIM15, SMO, SMOC1, SNAI3, SNCB, SNRPC, SNTG1, SNX9, SOBP, SORCS1, SOS1, SOS2, SOWAHA, SOX11, SOX4, SOX5, SOX6, SPACA7, SPANXC, SPANXN1, SPANXN3, SPANXN4, SPATA12, SPINK6, SPIRE1, SPOCK1, SPOCK3, SPRY2, SPRY3, SPRY4, SPTAN1, SPTLC3, SPTSSA, SRGAP1, SRPX, SRSF11, SRSF9, SS18, SSH2, SSTR4, SSTR5, SSX3, ST6GALNAC3, ST8SIA3, ST8SIA4, STARD10, STARD6, STEAP1, STEAP4, STEEP1, STK16, STK17B, STK35, STOM, STOX2, STPG1, STRBP, STRN, STXBP1, SULF1, SULT1E1, SULT6B1, SUMO3, SURF2, SWSAP1, SYNE4, SYT10, SYT4, TAAR1, TAC1, TAF6, TAF6L, TANGO6, TAOK1, TAS2R30, TAX1BP1, TBC1D10A, TBC1D19, TBC1D22A, TBC1D32, TBCB, TBCC, TBL3, TCF12, TCF24, TCP11, TDRD10, TDRD3, TEAD4, TECRL, TEKT4, TESC, TESPA1, TEX14, TEX38, TFAP2B, TFCP2, TFPI, TGFB3, TGIF2, TGIF2LX, THAP1, THAP7, THSD4, THSD7A, TIGD2, TIMM13, TINAGL1, TJP1, TLCD1, TLCD2, TLR1, TM2D2, TM4SF4, TMED7, TMEM101, TMEM106B, TMEM132B, TMEM132D, TMEM150B, TMEM151A, TMEM160, TMEM178B, TMEM204, TMEM244, TMEM25, TMEM278, TMEM47, TMEM52, TMEM86B, TMLHE, TMPRSS11E, TMPRSS12, TMPRSS2, TMPRSS3, TMTC3, TMX3, TNIK, TNNI3, TNNT1, TNP2, TNRC6C, TOM1L2, TOMM22, TOMM7, TP53I13, TPO, TPR, TPT1, TRAM1L1, TRAPPC1, TRAPPC4, TRDN, TRERF1, TREX1, TRIM2, TRIM38, TRIM9, TRMT112, TRPC4, TRPC6, TRPM5, TRPS1, TRPV2, TSKS, TSNARE1, TSPAN1, TSPAN12, TSPAN33, TSR1, TTC34, TTC39C, TTLL11, TUBA4A, TUBB1, TUBG1, TULP4, TUSC2, TUSC3, TVP23B, TXN2, UBA7, UBE2Q1, UBL3, UBL4A, UBQLNL, UBR2, UCP3, UGT2B7, UGT8, UNC13C, UNC5D, UNC79, UNC93B1, UNK, UPK3B, USH2A, USP17L22, USP17L27, USP17L30, USP21, USP43, USP6, UST, UTP14C, UTRN, VAMP7, VAMP8, VAX2, VCX2, VCX3A, VCX3B, VIP, VSIG4, VSNL1, VTI1A, VWA3B, VWDE, WDFY2, WDR89, WDR93, WFDC1, WFDC9, WIF1, WNK2, WNT3A, WTIP, XAGE2, XKR4, XRN2, XTBD1, YIPF7, YKT6, YPEL1, YRDC, ZBTB16, ZBTB20, ZBTB37, ZC2HC1A, ZC3H12D, ZC3H15, ZC4H2, ZCCHC10, ZCCHC7, ZDHHC12, ZDHHC14, ZDHHC21, ZDHHC24, ZDHHC7, ZEB1, ZFAND3, ZFHX4, ZFP69, ZHX2, ZHX3, ZIC2, ZIC5, ZMAT4, ZMIZ1, ZMYM2, ZNF17, ZNF212, ZNF227, ZNF232, ZNF254, ZNF284, ZNF286A, ZNF287, ZNF350, ZNF366, ZNF37A, ZNF385D, ZNF479, ZNF502, ZNF547, ZNF576, ZNF593, ZNF609, ZNF622, ZNF653, ZNF654, ZNF664, ZNF703, ZNF711, ZNF716, ZNF726, ZNF74, ZNF799, ZNF80, ZNF804A, ZNF804B, ZNF836, ZNF865, ZNF98, ZNG1E, ZNG1F, ZNRF3, ZRANB2, ZSCAN16, ZSWIM6, ZXDA, ZYX
Column: media-1.xlsx-Supp_Table_14-Supplemental_Table_14_TF_and_TG_Regulatory_Modules_Assignments_See_Methods_for_details

Genes (128): ALX3, ALX4, ATF7, BCL6, BDP1, BHLHE40, CREB3L2, CREB3L3, CREB3L4, DBP, DBX1, DDIT3, E2F1, E2F3, E2F4, E2F8, E4F1, EGR3, ETS1, ETV4, ETV5, FEV, FOXG1, GLI1, GLI2, GLI3, GLIS1, GLIS3, GMEB1, HES5, HES7, HEY1, HEY2, HEYL, HINFP, HLF, HMBOX1, HMX1, HOMEZ, HOXB2, HOXD8, HSF4, ID1, ID4, IKZF2, IRF9, IRX1, KLF1, KLF12, KLF5, KLF7, LHX4, LMX1A, MECOM, MEIS1, MESP1, MLXIPL, MXI1, MYB, MYBL1, NEUROD2, NFATC4, NFIA, NFIB, NFIX, NFKB2, NFYA, NHLH1, NOTO, NPAS2, NR1D1, NR5A1, OLIG1, ONECUT2, OTP, PAX3, PAX8, PLAG1, PLAGL1, POU3F1, POU3F2, POU3F3, POU3F4, PRDM14, PRDM4, PROX1, PRRX1, PRRX2, RARB, RAX, RFX2, RFX7, RUNX1, RXRA, RXRB, SIX3, SOX13, SOX2, SOX21, SOX3, SOX5, SOX6, STAT1, STAT5B, TBX2, TCF4, TCF7L2, TEAD1, TFAP2C, TFCP2L1, THAP1, THAP11, THRA, THRB, TOPORS, TP73, UNCX, VSX1, XBP1, ZBTB12, ZBTB16, ZBTB7C, ZIC1, ZIC4, ZNF143, ZNF354C, ZNF423, ZSCAN22
Column: media-1.xlsx-Supp_Table_14-Unnamed_5

Genes (559): ALX3, ARGFX, ARNT2, ASCL1, ATF2, ATF3, ATF4, ATF6, ATF7, ATOH7, BACH1, BACH2, BARHL1, BARHL2, BARX1, BARX2, BATF, BATF3, BCL6, BCL6B, BHLHE22, BHLHE23, BHLHE40, BHLHE41, BSX, CDX1, CDX2, CDX4, CEBPA, CEBPB, CEBPD, CEBPE, CEBPG, CENPB, CLOCK, CREB1, CREB3, CREB3L1, CREB3L4, CREM, CTCF, CTCFL, CUX1, CUX2, DBP, DLX5, DLX6, DMRT3, DMRTA2, DMRTC2, DPRX, DRGX, DUX4, DUXA, E2F1, E2F2, E2F3, E2F4, E2F6, E2F7, E2F8, EBF1, EBF3, EGR1, EGR2, EGR3, EGR4, EHF, ELF1, ELF2, ELF3, ELF4, ELF5, ELK1, ELK3, ELK4, EMX1, EMX2, EN1, EN2, EOMES, ERF, ERG, ESR1, ESR2, ESRRA, ESRRB, ESX1, ETS1, ETS2, ETV1, ETV2, ETV3, ETV4, ETV5, ETV6, EVX1, EVX2, FERD3L, FEV, FIGLA, FLI1, FOS, FOSL1, FOSL2, FOXA1, FOXA2, FOXA3, FOXB1, FOXC1, FOXC2, FOXD1, FOXD2, FOXE1, FOXF2, FOXG1, FOXH1, FOXI1, FOXK1, FOXK2, FOXL1, FOXN3, FOXO3, FOXO4, FOXO6, FOXP1, FOXP2, FOXP3, GABPA, GATA1, GATA2, GATA3, GATA4, GATA5, GATA6, GBX1, GBX2, GCM1, GCM2, GFI1, GLI2, GLI3, GLIS1, GLIS2, GLIS3, GMEB2, GRHL1, GRHL2, GSC, GSC2, GSX1, GSX2, HAND2, HES1, HES2, HES5, HES6, HES7, HESX1, HEY1, HEY2, HIC2, HIF1A, HINFP, HLF, HLTF, HMBOX1, HNF1A, HNF1B, HNF4A, HNF4G, HOXA1, HOXA10, HOXA13, HOXA2, HOXA4, HOXA5, HOXA6, HOXA7, HOXA9, HOXB13, HOXB2, HOXB3, HOXB4, HOXB5, HOXB6, HOXB7, HOXB8, HOXB9, HOXC10, HOXC11, HOXC12, HOXC13, HOXC4, HOXC8, HOXC9, HOXD10, HOXD11, HOXD12, HOXD13, HOXD3, HOXD4, HOXD8, HOXD9, HSF1, HSF2, HSF4, IKZF1, INSM1, IRF1, IRF2, IRF3, IRF4, IRF5, IRF6, IRF7, IRF8, IRF9, ISL2, ISX, JDP2, JUN, JUNB, JUND, KLF10, KLF11, KLF13, KLF14, KLF15, KLF16, KLF17, KLF2, KLF3, KLF4, KLF5, KLF6, KLF9, LBX1, LBX2, LEF1, LHX1, LHX2, LHX5, LHX6, LHX9, LIN54, LMX1A, LMX1B, MAF, MAFA, MAFF, MAFG, MAFK, MAX, MAZ, MEF2A, MEF2B, MEF2C, MEF2D, MEIS1, MEIS2, MEIS3, MEOX1, MEOX2, MGA, MITF, MIXL1, MLX, MLXIPL, MNT, MNX1, MSANTD3, MSC, MSGN1, MSX1, MSX2, MTF1, MXI1, MYB, MYBL1, MYBL2, MYC, MYCN, MYF5, MYF6, MYOD1, MYOG, MZF1, NEUROD1, NEUROD2, NEUROG1, NEUROG2, NFAT5, NFATC1, NFATC2, NFATC3, NFATC4, NFE2, NFE2L1, NFIA, NFIB, NFIC, NFIL3, NFIX, NFKB1, NFKB2, NFYA, NFYB, NFYC, NHLH1, NHLH2, NKX2-2, NKX2-3, NKX2-5, NKX2-8, NKX6-1, NKX6-2, NKX6-3, NOTO, NR1D1, NR1D2, NR1H4, NR1I2, NR1I3, NR2C1, NR2C2, NR2F1, NR2F2, NR3C1, NR3C2, NR4A1, NR4A2, NR5A1, NR6A1, NRF1, NRL, OLIG1, OLIG2, OLIG3, ONECUT1, ONECUT2, ONECUT3, OSR1, OSR2, OTX1, OTX2, OVOL1, OVOL2, PAX1, PAX3, PAX4, PAX5, PAX6, PAX7, PAX9, PBX1, PBX2, PBX3, PDX1, PHOX2A, PHOX2B, PITX1, PITX2, PITX3, PKNOX1, PKNOX2, PLAG1, PLAGL2, POU1F1, POU2F1, POU2F2, POU2F3, POU3F1, POU3F2, POU3F3, POU3F4, POU4F1, POU4F2, POU4F3, POU5F1, POU5F1B, POU6F1, POU6F2, PPARD, PPARG, PRDM1, PRDM4, PROP1, PROX1, PRRX1, PRRX2, RARA, RAX, RAX2, RBPJ, REL, RELA, RELB, REST, RFX1, RFX2, RFX3, RFX4, RFX5, RFX7, RHOXF1, RORA, RORB, RORC, RREB1, RUNX1, RUNX2, RUNX3, RXRB, RXRG, SCRT1, SCRT2, SHOX, SIX1, SIX2, SMAD3, SMAD5, SNAI1, SNAI2, SNAI3, SOHLH2, SOX10, SOX12, SOX13, SOX14, SOX15, SOX18, SOX2, SOX21, SOX4, SOX8, SOX9, SP1, SP2, SP3, SP4, SP8, SP9, SPDEF, SPI1, SPIB, SPIC, SREBF1, SREBF2, SRF, SRY, STAT1, STAT3, TBP, TBR1, TBX1, TBX15, TBX18, TBX19, TBX2, TBX20, TBX21, TBX3, TBX4, TBX5, TBX6, TBXT, TCF3, TCF4, TCF7, TCF7L1, TCF7L2, TCFL5, TEAD1, TEAD2, TEAD3, TEAD4, TEF, TFAP2A, TFAP2B, TFAP2C, TFAP2E, TFAP4, TFCP2, TFDP1, TFE3, TFEB, TFEC, TGIF1, TGIF2, TGIF2LX, TGIF2LY, THAP1, THAP11, THRB, TLX2, TP53, TP63, TP73, TWIST1, UNCX, USF1, USF2, VAX1, VAX2, VDR, VENTX, VEZF1, VSX1, VSX2, XBP1, YY1, YY2, ZBED1, ZBTB12, ZBTB14, ZBTB18, ZBTB26, ZBTB32, ZBTB33, ZBTB6, ZBTB7A, ZBTB7B, ZBTB7C, ZEB1, ZFP42, ZFP57, ZIC1, ZIC3, ZIC4, ZIC5, ZKSCAN1, ZKSCAN5, ZNF135, ZNF136, ZNF140, ZNF143, ZNF148, ZNF16, ZNF24, ZNF263, ZNF274, ZNF282, ZNF317, ZNF341, ZNF354C, ZNF382, ZNF384, ZNF410, ZNF449, ZNF460, ZNF528, ZNF652, ZNF682, ZNF684, ZNF740, ZNF75D, ZSCAN29, ZSCAN4
Column: media-1.xlsx-Supp_Table_16-Unnamed_1

Paper: PMC11326171 (part 1 of 2)
